Paper: PMC12746602
Source: Rummagene, which extracts columns of genes from supplementary tables. Genes are given as human symbols even where the study used another organism, and not in the table's order.

Column: vdaf208.nxml-Table_2-Marker
Genes (20): ADA, CCL17, CCL19, CCL23, CCL3, CCL8, CD40, CD5, CD8A, CRTAM, CXCL11, CXCL13, CXCL9, GPNMB, GZMA, HMOX1, IFI30, IL10, NEFL, TNFRSF9
